Paper: PMC7812218
Gene lists read by software from the paper's tables and supplementary files (Rummagene). Names were converted to human gene symbols, whatever the organism studied; row order is not kept.

Column: atm-08-24-1658.nxml--Variables
Caption: OS. QTRT1 expression was a stable risk factor affecting the survival time of LUAD (**Table 3**)  Multivariate analysis for DFS and OS of LUAD based on TCGA datasetHRQTRT1 (high vs. low)Age (≥60 vs. <60)GenderALKEGFRKRASLHX5NRASPIK3CATP53
Genes (8): HR NRAS PIK3CA LHX5 ALK TP53 EGFR KRAS
